Gene lists read by software from the paper's tables and supplementary files (Rummagene). Names were converted to human gene symbols, whatever the organism studied; row order is not kept.

Genes (8): CD69, CD4, CD44, CD8A, KLRB1, KLRG1, SELL, IL7R
Column: 41586_2025_9655_MOESM1_ESM.pdf-15-Marker

Genes (244): CTF1, FLT1, IRAK4, IL1RN, TNFRSF4, HAVCR1, CALCA, IL12B, GFAP, CLEC4A, EGF, TNFSF4, THPO, PTX3, IL19, CXCL10, TNFRSF11B, OSM, IL17C, GDF2, CEACAM5, VSNL1, CCL19, FASLG, SIRPA, CCL14, IL18, CD80, CSF2, SPP1, IL32, CCL24, CX3CL1, CCL11, GZMB, CCL25, KNG1, MMP3, TNFSF9, SDC1, TNFRSF21, IL2RB, FGF19, TNFRSF1B, EPO, MUC16, IL36A, TGFB3, FGF23, CXADR, TNF, CD4, TNFRSF1A, IFNL1, IL7, MERTK, CCL17, AREG, LILRB2, IL17RA, IL15, CCL2, CCL8, S100A12, IL12RB1, CD70, HGF, LAMP3, BDNF, TREM1, OSMR, CXCL1, TNFRSF9, TREM2, GRN, KITLG, IKBKG, IL20, LTA, CSF3, PDGFB, TNFSF8, CD46, CSF2RB, MICB, PDCD1LG2, TIMP2, NGF, IL17A, VEGFD, MMP8, CD93, GDF15, SLAMF1, TAFA5, IL1B, IL1R2, CCL28, FGF21, CXCL2, TLR3, HLA-DRA, CD200, CD274, CD83, CXCL14, CD40, KLRK1, MICA, IL7R, TNFSF15, CD3E, IL10, C1QA, IL33, TNFRSF13B, CCL15, PDCD1, IL34, CCL26, IL3RA, PGF, IL15RA, IL17B, LCN2, ICOSLG, ICAM1, CCL7, CCL23, CXCL12, MMP12, IL36G, CNTF, CCL20, THBS2, CD40LG, IL1R1, CCL4, FGF2, CCL13, IL6ST, CSF1, WNT7A, IL17F, AGER, CD276, NTF3, IFNB1, ANXA1, NAMPT, IL6, TNFSF11, LAG3, IFNW1, PDGFA, IL5RA, CXCL11, TSLP, TGFB1, KDR, CCL3, ANGPT2, IL4, LGALS9, IL13, LIF, TNFSF12, CXCL3, MMP9, IL18R1, AGRP, IL33R, WNT16, CCL21, TNFSF14, IL27, TNFRSF13C, IL6R, CXCL16, IFNA2, CCL16, CXCL5, IFNG, CRP, TNFRSF8, CCL27, MIF, IL22, CXCL6, CHI3L1, S100A9, ANGPT1, VSTM1, TNFRSF17, CXCL8, SELP, CCL5, FURIN, TNFSF18, TNFSF10, MPO, BST2, TNFRSF11A, BMP7, IL36B, CXCL9, TNFSF13, CSF1R, CXCL13, IL4R, IL5, VCAM1, CD200R1, FLT3LG, CTSS, IL13RA2, TNFRSF18, GZMA, IL17RB, IL10RB, IL2RA, CD27, IL11, FTH1, SCG2, SELE, CST7, VEGFA, CTLA4, TEK, IL2, CCL22, TNFRSF14, IL18BP, IL16, FLT4, NCR1, IL24, VEGFC, CCL1, TIMP1, MMP1, CSF3R, IL9
Column: 41586_2025_9655_MOESM3_ESM.xlsx-4b_4d_RelativeChangeData-targetName

Genes (243): MMP3, TNFRSF18, CCL3, LILRB2, IL18, IL36G, AGRP, IL27, CCL23, CXCL1, IL36A, IL1RN, TNFRSF21, TNFSF8, MMP12, SELP, TNFRSF17, IL4, SPP1, CD276, CD274, FGF19, ICOSLG, LGALS9, HLA-DRA, IFNL1, CSF2, IL1R2, CCL4, LAG3, IL6R, TNFRSF13C, TNFSF11, TNFRSF1B, CD200R1, SIRPA, CD4, CEACAM5, TIMP2, CCL28, PDGFB, KNG1, CXADR, CCL7, IL36B, FGF23, IL10, EPO, IFNB1, HGF, FASLG, FGF21, IL3RA, CCL24, CTSS, CTLA4, MMP1, MPO, ICAM1, S100A9, OSM, CXCL5, IL6, CXCL11, WNT16, CD27, GDF15, CSF3R, SLAMF1, TNFRSF9, IL17F, GZMB, VSNL1, CD46, LAMP3, CXCL3, VCAM1, IL10RB, TNFRSF14, LTA, CHI3L1, CCL27, IL22, CXCL6, LCN2, TEK, CXCL8, FLT1, IL5RA, IL15, IL11, CCL17, CCL19, TNFRSF13B, IL2RB, IL24, IL4R, CD70, CSF3, CCL22, PTX3, HAVCR1, CD40, VEGFC, CCL25, BMP7, NTF3, PDGFA, CXCL13, SCG2, CSF1, GFAP, NCR1, CXCL14, THPO, IFNW1, CCL15, CALCA, ANGPT1, ANXA1, FLT4, IL6ST, CTF1, CD200, VEGFA, IL13, FURIN, AREG, IL7R, TNFSF4, TNFSF18, IL34, BDNF, FTH1, KITLG, CCL16, NGF, CLEC4A, MERTK, TNFRSF1A, IL1B, TLR3, TNFSF10, CST7, PGF, TNFRSF8, IL7, GZMA, CCL8, CD80, TREM1, TIMP1, LIF, ANGPT2, IL2, IL20, C1QA, IL17RA, IL32, IL13RA2, CXCL10, CXCL2, IL18R1, THBS2, CCL5, TNFSF14, TGFB3, CXCL9, MMP9, TNFSF9, TNFRSF11A, MMP8, CCL21, PDCD1LG2, BST2, FLT3LG, MUC16, IL16, IL2RA, VSTM1, IFNG, IL15RA, IL33, IL19, IL18BP, KDR, MIF, CNTF, IL9, IL5, GRN, CXCL12, CCL2, EGF, NAMPT, PDCD1, GDF2, AGER, S100A12, TSLP, CD83, IL12RB1, CRP, CX3CL1, MICA, IL17B, IL12B, MICB, CCL26, CD40LG, CD93, CSF2RB, CCL20, CD3E, TNFRSF4, TGFB1, IL17RB, VEGFD, TNF, CXCL16, WNT7A, IL33R, IRAK4, SDC1, CCL14, TNFRSF11B, CSF1R, KLRK1, CCL13, IL17C, TAFA5, IL1R1, SELE, TNFSF15, CCL11, TNFSF12, CCL1, OSMR, IKBKG, TNFSF13, TREM2, IL17A, FGF2
Column: 41586_2025_9655_MOESM3_ESM.xlsx-EDF10b-d_Raw_Relative_Change-targetName

Paper: PMC12611756
